Paper: PMC9004766
Source: Rummagene, which extracts columns of genes from supplementary tables. Genes are given as human symbols even where the study used another organism, and not in the table's order.

Column: pbio.3001592.s001.xlsx-S1A-G_Fig-Unnamed_1; pbio.3001592.s001.xlsx-S1H_Fig-Unnamed_0; pbio.3001592.s001.xlsx-S2E_Fig-Unnamed_0; pbio.3001592.s001.xlsx-S2F_Fig-Unnamed_0
Caption: GSE179949. All other relevant data are within the paper and its Supporting Information files **S1 Data**  Excel spreadsheet containing, in separate sheets, the underlying numerical data for Figs 1A, 1B, 1C, 1D, 1E, 1F, 1G, 1H, 1I, 1J, 1K, 2A, 2B, 2D, 2E, 2F, 2G, 2H, 3C, 3D, 3E, 4B, 4C, 4E, 4F, 4G, and 4H, S1A, S1B, S1C, S1D, S1E, S1F, S1G, S1H, S1I, S1J, S1K, S1L, S2A, S2B, S2C, S2D, S2E, S2F, S3A, S3B, S3C, S3D, S3E, S3F, S3G, S3H, S3I, S4A, S4B, S4C, S4D, S4E, S5A, S5B, S6C, S7A, S7B, S7C, S7E, S7F, S7G, S7H, S7I, S8A, S8B, S8C, S9A, and S9B Figs, and S2 and S3 Tables.(XLSX)  Click here for additional data file
Genes (7): OASL APOA1 TMPRSS2 ACE2 TMPRSS4 ISG15 MX2

Column: pbio.3001592.s001.xlsx-S7G-I_Fig-Expression
Genes (27): MT1E IFITM3 MT1G NLRC5 NMI OAS1 MT1X MT1H SAMHD1 SHFL IRF7 ZBP1 USP18 CCL2 SLC39A4 IFIT1 MX1 MT1F OAS3 ISG15 IFITM2 STAT2 STAT5A SP100 IFITM1 OAS2 STAT1
